Paper: PMC8433944
Gene lists read by software from the paper's tables and supplementary files (Rummagene). Names were converted to human gene symbols, whatever the organism studied; row order is not kept.

Column: molecules-26-05203.nxml--Enzyme_Family
Caption: into four families: ST3GAL; ST6GAL; ST6GALNAC; and ST8SIA. Each family consists of several STs (**Table 1**)  Features of known STs and FUTs in humans and upregulated expression in cancersST3GALST3GAL2ST3GAL3ST3GAL4ST3GAL5ST3GAL6ST6GALST6GAL2ST6GALNACSTGALNAC2STGALNAC3STGALNAC4STGALNAC5STGALNAC6ST8SIAST8SIA2ST8SIA3ST8SIA4ST8SIA5ST8SIA6α1,2 FUTFUT2α1,3/4 FUTFUT4FUT5FUT6FUT7FUT9FUT10FUT11α1,6 FUTO-FUT
Genes (20): FUT2, FUT4, FUT5, FUT6, FUT7, FUT9, POFUT1, POFUT3, POFUT4, ST3GAL2, ST3GAL3, ST3GAL4, ST3GAL5, ST3GAL6, ST6GAL2, ST8SIA2, ST8SIA3, ST8SIA4, ST8SIA5, ST8SIA6
